Paper: PMC10132308
Gene lists read by software from the paper's tables and supplementary files (Rummagene). Names were converted to human gene symbols, whatever the organism studied; row order is not kept.

Column: jaa-16-447.nxml--Gene
Caption: genetic cause is still unknown in the majority of cases (see Figure 1 and **Table 1**)  Summary of Genes That Have Been Identified to Contain Mutations in Patients with HAE-nI-C1-INH and the Proposed Roles of Such Mutations in AngioedemaFXIIANGPT1PLGKNG1MYOFHS3ST6
Genes (5): KNG1 HS3ST6 PLG MYOF ANGPT1
